Paper: PMC9698879
Source: Rummagene, which extracts columns of genes from supplementary tables. Genes are given as human symbols even where the study used another organism, and not in the table's order.

Column: vaccines-10-01814.nxml--Ligand
Caption: Teterow, Germany. Surface marker expression was investigated by incubating the cells with fluorochrome-conjugated antibodies (**Table 1**)  Fluorescently-labeled monoclonal antibodies used in this studyCD11CCD14CD25CD40CD45RACD69CD80CD83CD86CD181CD271HLA-A,B,CHLA-DR
Genes (9): ITGAX, CD80, CD83, CD86, CD40, CXCR1, CD14, NGFR, CD69
